Gene lists read by software from the paper's tables and supplementary files (Rummagene). Names were converted to human gene symbols, whatever the organism studied; row order is not kept.

Genes (7): ABL1, CDC25C, EZH2, JAK3, PHF6, SBDS, STAT3
Column: Table1.docx-0-56_genes_strongly_associated_with_myeloid_tumors

Genes (7): ARID2, CEBPA, FLT3, KDM6A, PIGA, SETBP1, TET1
Column: Table1.docx-0-56_genes_strongly_associated_with_myeloid_tumors_1

Genes (6): ASXL1, CSF3R, GATA2, PPM1D, SETD2, TET2
Column: Table1.docx-0-56_genes_strongly_associated_with_myeloid_tumors_2

Genes (7): ASXL2, CSNK1A1, GNAS, KRAS, PRPF8, SF1, TP53
Column: Table1.docx-0-56_genes_strongly_associated_with_myeloid_tumors_3

Genes (7): BCOR, DDX41, GNB1, MPL, PTPN11, SF3B1, U2AF1
Column: Table1.docx-0-56_genes_strongly_associated_with_myeloid_tumors_4

Genes (7): BCORL1, DNMT3A, IDH1, NF1, RUNX1, SH2B3, UBA1
Column: Table1.docx-0-56_genes_strongly_associated_with_myeloid_tumors_5

Genes (7): CALR, ETNK1, IDH2, NPM1, SAMD9, SRSF2, WT1
Column: Table1.docx-0-56_genes_strongly_associated_with_myeloid_tumors_6

Genes (7): CBL, ETV6, JAK2, NRAS, SAMD9L, STAG2, ZRSR2
Column: Table1.docx-0-56_genes_strongly_associated_with_myeloid_tumors_7

Paper: PMC12176548
